Paper: PMC8380728
Source: Rummagene, which extracts columns of genes from supplementary tables. Genes are given as human symbols even where the study used another organism, and not in the table's order.

Column: v1.xml-Table_1-PRRs
Genes (8): IFIH1, RIGI, TLR2, TLR3, TLR4, TLR5, TLR7, TLR9
